Paper: PMC3174207
Source: Rummagene, which extracts columns of genes from supplementary tables. Genes are given as human symbols even where the study used another organism, and not in the table's order.

Column: pone.0024792.s003.xls-Upregulated_genes-Gene_symbol
Caption: genes were up-regulated in both the rho0 epithelial cells and breast cancer cell lines (**Table S3**)  The list of genes that are up-regulated in both rho0 and breast cancer cell lines compared to the parental MCF12A rho+. The gene expression that was twofold or higher compared to the parental MCF12A rho+ cell line was considered to be up regulated.(XLS)  Click here for additional data file
Genes (35): ABAT, ACSS1, ACSS3, AGMAT, ALDH6A1, AR, ATP8B2, BCL2L1, BID, CFL1, CHDH, ECHDC3, EEF1A2, G6PD, GLRX5, GSTZ1, HBA1, IVD, KRT18, MRPL17, MRPL49, OAS1, OAS2, PCK2, PDK3, POLG, SFXN2, SH3BP5, SLC25A38, SLC27A2, SRSF9, TIMM10, TK1, UNG, USP32

Column: pone.0024792.s001.xls-MitoAffyID4Gene1136sorted-GeneID
Caption: set of genes (1,136 genes) tiled on the mitochondrial expression chip is given in **Table S1**  The list of nuclear genes encoding the mitochondrial proteome tiled on the MitoExpress. The nuclear genes encoding the mitochondrial proteins were pooled and analyzed after a series of statistical and bioinformatic analyses. The corresponding probe sets of the genes were selected from the NetAffx. The standard probe sets for 146 housekeeping genes as that of human expression chip HG-U133 were included for normalization and background correction.(XLS)  Click here for additional data file
Genes (1027): AACS, AADAT, AASDH, AASS, ABAT, ABCB10, ABCB6, ABCB7, ABCB8, ABCD3, ABCE1, ABCF2, ABHD10, ABHD11, ABHD16B, ACAA1, ACAA2, ACAD10, ACAD8, ACAD9, ACADL, ACADM, ACADS, ACADSB, ACADVL, ACAT1, ACBD3, ACO2, ACOT13, ACOT8, ACOT9, ACOX1, ACOX2, ACOX3, ACP6, ACSL1, ACSL3, ACSL4, ACSL5, ACSL6, ACSM1, ACSM3, ACSS1, ACSS2, ACTN2, ADAP2, ADD3, AFG1L, AFG3L2, AGAP4, AGK, AGMAT, AGXT, AGXT2, AIFM1, AIFM2, AK1, AK2, AK3, AKAP1, AKAP10, AKR7A2, AKR7A3, ALAS1, ALAS2, ALDH18A1, ALDH1A2, ALDH1A3, ALDH1B1, ALDH2, ALDH3B1, ALDH4A1, ALDH5A1, ALDH6A1, ALDH7A1, ALDOA, ALDOC, ALX3, AMACR, AMT, ANAPC7, ANKRD2, ANXA1, ANXA10, ANXA11, ANXA3, ANXA5, ANXA6, AOPEP, AP2M1, APEX2, APOH, APOOL, ARG2, ARHGAP33, ARHGEF10, ASAH2, ASS1, ATAD3A, ATAD3B, ATP13A5, ATP1A1, ATP2A1, ATP2A2, ATP5F1A, ATP5F1B, ATP5F1C, ATP5F1D, ATP5F1E, ATP5IF1, ATP5MC1, ATP5MC2, ATP5MC3, ATP5ME, ATP5MF, ATP5MG, ATP5MJ, ATP5MK, ATP5PB, ATP5PD, ATP5PF, ATP5PO, ATP6V1A, ATP6V1E1, ATP7A, ATP7B, ATP8B2, ATPAF1, ATPAF2, AUH, BAD, BAX, BBC3, BCAT2, BCKDHA, BCKDHB, BCKDK, BCL2, BCL2L1, BCL2L10, BCL2L13, BCL2L14, BCL2L2, BCO2, BCS1L, BDH1, BID, BIK, BLVRB, BNIP1, BNIP3, BNIP3L, BOP1, BPHL, BSG, C1QBP, CA5A, CA5B, CABP7, CAD, CANX, CARD19, CASP8, CASQ1, CASQ2, CAT, CBARP, CCS, CD59, CDC50A, CDH13, CDK5RAP1, CDS2, CELSR1, CFAP91, CFL2, CHCHD10, CHCHD2, CHCHD3, CHCHD6, CHDH, CHKB, CIDEA, CIDEB, CISD1, CKAP4, CKB, CKMT2, CLIC1, CLIC4, CLN3, CLPP, CLPX, CNGA3, CNNM1, CNNM3, COG8, COL12A1, COQ3, COQ4, COQ6, COQ7, COQ8A, COQ8B, COX10, COX11, COX15, COX17, COX4I1, COX4I2, COX5A, COX5B, COX6A1, COX6A2, COX6B1, COX6B2, COX6C, COX7A1, COX7A2, COX7A2L, COX7B, COX7B2, COX7C, COX8A, COX8C, COXFA4, CPOX, CPS1, CPT1A, CPT1C, CPT2, CPXM1, CRAT, CRBN, CRY1, CRYAB, CRYZ, CS, CSDC2, CTSA, CTSB, CTSD, CYB5A, CYB5B, CYB5R3, CYBA, CYBB, CYBRD1, CYC1, CYCS, CYP11A1, CYP11B1, CYP11B2, CYP17A1, CYP24A1, CYP27A1, CYP27B1, CYP7A1, DAP3, DARS2, DAZAP1, DBI, DBT, DCTN6, DCXR, DDX28, DECR1, DGLUCY, DGUOK, DHODH, DHRS4, DIABLO, DIP2A, DIP2C, DISC1, DLAT, DLD, DMAC1, DMAC2L, DMGDH, DMPK, DNAH11, DNAJA1, DNAJA3, DNAJC11, DNAJC15, DNAJC19, DNASE2, DNM1, DNM1L, DNM3, DPPA4, DPYSL2, DQX1, DUOX1, DUSP15, DUT, ECH1, ECHDC3, ECHS1, ECI1, ECI2, ECSIT, EEF1A2, EHD2, EHHADH, EMILIN3, ENDOG, ESR2, ETFA, ETFB, ETFDH, ETHE1, FABP4, FAHD1, FARS2, FARSA, FBXL19, FBXO32, FBXO9, FDX1, FDXR, FECH, FGF12, FH, FIBP, FIGNL1, FIS1, FKBP8, FOXS1, FPGS, FTSJ3, FXN, FXYD1, G6PD, GAD1, GALR3, GAPDH, GATB, GATD3, GATM, GCAT, GCDH, GCFC2, GCK, GCSH, GDI2, GFER, GFM1, GFM2, GIMAP5, GJA10, GK, GK2, GLDC, GLRX2, GLRX3, GLRX5, GLS, GLS2, GLUD1, GLUD2, GLUL, GLYAT, GLYATL1, GM2A, GNA12, GNB4, GOT1, GOT2, GPAM, GPD2, GPI, GPLD1, GPRC5C, GPT, GPX1, GPX4, GRHPR, GRN, GRPEL1, GRPEL2, GSR, GSTK1, GSTZ1, GTPBP3, GUCA1B, HADH, HADHA, HADHB, HAGH, HAX1, HBB, HBE1, HCCS, HCLS1, HDAC10, HDC, HDHD3, HDHD5, HEBP1, HERC4, HEY2, HIBADH, HIBCH, HINT2, HK1, HK2, HK3, HLCS, HMGCL, HMGCLL1, HMGCS2, HOGA1, HOOK2, HPS1, HSCB, HSD11B1, HSD17B10, HSD17B4, HSD17B6, HSD17B8, HSD3B1, HSD3B2, HSDL2, HSP90AA1, HSP90AB1, HSPA1L, HSPA2, HSPA8, HSPA9, HSPD1, HSPE1, HTRA2, HUWE1, IARS2, IDH2, IDH3A, IDH3B, IDH3G, IMMP1L, IMMP2L, IMMT, IMP3, ISCA2, ISCU, ITGB1, ITPK1, IVD, JAKMIP3, KARS1, KCNMB4, KGD4, KIF1B, KMO, KRT18, L2HGDH, LACTB, LACTB2, LAP3, LARS2, LCAT, LCN2, LDHB, LDHD, LETM1, LGALS12, LIAS, LIG3, LIPT1, LMNA, LONP1, LONP2, LRP5, LRPPRC, LYPLA1, LYRM2, LYRM4, MAGEB1, MAOA, MAOB, MAP3K5, MAPK12, MAPK9, MARS2, MAST1, MBD3, MC1R, MCAT, MCCC1, MCCC2, MCEE, MCL1, MDH1, MDH2, ME1, ME2, ME3, MECR, MFN1, MFN2, MGST1, MGST3, MIB1, MIPEP, MLYCD, MMAA, MMAB, MMADHC, MMUT, MOB1A, MPC2, MPG, MPO, MPST, MRPL1, MRPL10, MRPL11, MRPL12, MRPL13, MRPL14, MRPL15, MRPL16, MRPL17, MRPL18, MRPL19, MRPL2, MRPL20, MRPL21, MRPL22, MRPL23, MRPL24, MRPL27, MRPL28, MRPL3, MRPL30, MRPL32, MRPL33, MRPL34, MRPL35, MRPL36, MRPL37, MRPL38, MRPL39, MRPL4, MRPL40, MRPL41, MRPL42, MRPL43, MRPL44, MRPL45, MRPL46, MRPL47, MRPL48, MRPL49, MRPL50, MRPL51, MRPL52, MRPL53, MRPL54, MRPL55, MRPL57, MRPL9, MRPS10, MRPS11, MRPS12, MRPS14, MRPS15, MRPS16, MRPS17, MRPS18A, MRPS18B, MRPS18C, MRPS2, MRPS21, MRPS22, MRPS23, MRPS24, MRPS25, MRPS26, MRPS27, MRPS28, MRPS30, MRPS31, MRPS33, MRPS34, MRPS35, MRPS5, MRPS6, MRPS7, MRPS9, MRRF, MRS2, MSN, MSRB2, MTCH1, MTCH2, MTCP1, MTERF1, MTERF2, MTFMT, MTFP1, MTFR1, MTHFD1, MTHFD1L, MTHFD2, MTIF2, MTIF3, MTO1, MTRF1, MTRF1L, MTRR, MTUS1, MTX1, MTX2, MUTYH, MYCBP, MYH3, MYH4, MYH7, NAPG, NBN, NDUFA1, NDUFA10, NDUFA11, NDUFA12, NDUFA13, NDUFA2, NDUFA3, NDUFA5, NDUFA6, NDUFA7, NDUFA8, NDUFA9, NDUFAB1, NDUFAF1, NDUFAF2, NDUFB1, NDUFB10, NDUFB11, NDUFB2, NDUFB3, NDUFB4, NDUFB5, NDUFB6, NDUFB7, NDUFB8, NDUFB9, NDUFC1, NDUFC2, NDUFS1, NDUFS2, NDUFS3, NDUFS4, NDUFS5, NDUFS6, NDUFS7, NDUFS8, NDUFV1, NDUFV2, NDUFV3, NEFH, NFS1, NFU1, NIPSNAP1, NIPSNAP2, NIPSNAP3A, NIPSNAP3B, NIT2, NLN, NLRX1, NME2, NME4, NNT, NOL3, NR3C1, NRF1, NT5M, NTHL1, NUDT1, NUDT9, OAS1, OAS2, OAT, ODC1, OGDH, OGG1, OPA1, OPA3, OSBPL7, OTC, OXA1L, OXCT1, OXCT2, OXR1, PABPC1L, PADI2, PAK5, PANK2, PANK3, PAPLN, PARL, PARS2, PC, PCCA, PCCB, PCK2, PDHA1, PDHA2, PDHB, PDHX, PDK1, PDK2, PDK3, PDK4, PDP1, PDP2, PDPR, PDSS1, PECR, PEMT, PERP, PFKM, PFN1, PGAM2, PGK1, PHB1, PHB2, PHKB, PI4KB, PIK3C3, PIM2, PIN4, PINK1, PISD, PITPNM1, PITPNM3, PITRM1, PKLR, PKM, PLA2G1B, PLA2G2A, PLA2G4A, PLN, PLP2, PMP2, PMPCA, PMPCB, POLDIP2, POLDIP3, POLG, POLG2, POLR3H, POLRMT, PPA1, PPA2, PPARGC1B, PPIA, PPIB, PPIF, PPOX, PPP1CC, PPP2CA, PPP2R1A, PPP2R1B, PRDX1, PRDX2, PRDX3, PRDX4, PRDX5, PRELID1, PRKACA, PRKCA, PRKCG, PROCA1, PRODH, PROKR2, PRPF6, PRSS2, PRSS3, PSAP, PSEN1, PSMA7, PSME1, PTGES2, PTPMT1, PTPRA, PTPRE, PTPRG, PTRH2, PUS1, PYCR1, PYGB, QRFPR, R3HCC1L, RAB11FIP5, RAB14, RAB15, RAB1B, RAB21, RAB32, RAB33B, RAB35, RAB5B, RAB5C, RAB6A, RAF1, RAI14, RAP1B, RDH13, REXO2, RHOT1, RHOT2, RIDA, RNASEH1, RNASEL, RNF130, RNF24, ROMO1, RPS3A, RSPH9, RTN4, RTN4IP1, SAMD10, SAMM50, SARDH, SARS2, SBNO2, SCLY, SCNM1, SCO1, SCO2, SCP2, SCUBE1, SDHA, SDHB, SDHC, SDHD, SEC14L3, SEC14L4, SFI1, SFXN1, SFXN2, SFXN3, SFXN4, SFXN5, SGPP1, SH3BP5, SH3GLB1, SHB, SHC1, SHMT1, SHMT2, SIRPA, SIRT3, SIRT5, SLC13A2, SLC1A1, SLC1A2, SLC1A3, SLC1A6, SLC22A4, SLC25A1, SLC25A10, SLC25A11, SLC25A12, SLC25A13, SLC25A14, SLC25A15, SLC25A16, SLC25A17, SLC25A18, SLC25A19, SLC25A2, SLC25A20, SLC25A21, SLC25A22, SLC25A23, SLC25A24, SLC25A25, SLC25A26, SLC25A27, SLC25A28, SLC25A29, SLC25A3, SLC25A31, SLC25A32, SLC25A36, SLC25A37, SLC25A39, SLC25A4, SLC25A40, SLC25A47, SLC25A5, SLC25A51, SLC25A53, SLC25A6, SLC27A2, SLC27A3, SLC27A6, SLC35B3, SLC35E3, SLC38A3, SLC39A11, SLC40A1, SLC4A1, SLC9A6, SLF2, SLIRP, SLITRK6, SMCP, SNCB, SOD1, SOD2, SPAG17, SPG7, SPR, SQOR, SSBP1, STAR, STARD3, STARD4, STIP1, STOML2, STXBP1, SUCLA2, SUCLG1, SUCLG2, SUOX, SUPV3L1, SURF1, SYNJ2BP, SYT9, TAT, TBC1D15, TBCB, TFAM, TFB1M, TFB2M, TIMM10, TIMM10B, TIMM13, TIMM17A, TIMM17B, TIMM21, TIMM22, TIMM23, TIMM44, TIMM50, TIMM8A, TIMM8B, TIMM9, TIMMDC1, TK1, TK2, TMED10, TMED9, TMEM14B, TMEM14C, TMEM268, TMLHE, TNNI3, TNNT3, TOMM20, TOMM20L, TOMM22, TOMM34, TOMM40, TOMM40L, TOMM70, TOP1MT, TP53, TPI1, TRAP1, TRIM14, TRIT1, TRMT1, TRMU, TRNT1, TSFM, TSPO, TSPOAP1, TST, TUFM, TUSC3, TWNK, TXN, TXN2, TXNDC2, TXNRD2, UBB, UBE2L3, UBE2N, UBE3D, UCP1, UCP2, UCP3, UNG, UQCC1, UQCR10, UQCR11, UQCRB, UQCRC1, UQCRC2, UQCRFS1, UQCRH, UROS, USP32, VAMP1, VDAC1, VDAC2, VDAC3, VHL, VPS9D1, WARS2, WASF1, WFS1, WWOX, XRCC3, YARS2, YME1L1, YWHAE, YWHAZ, ZFHX3, ZNF354C, ZNF44, ZNF71
